Paper: PMC1524920
Source: Rummagene, which extracts columns of genes from supplementary tables. Genes are given as human symbols even where the study used another organism, and not in the table's order.

Column: gkl473.nxml--Unnamed_3
Caption: We further identified nine SA pairs that are conserved in human, mouse and rat (**Table 2**)  Human SA pairs conserved in both mouse and rat identified by cross-reference of HomoloGeneGene_nameNME7RECQLTPSG1DOC2ANR1D1DHPSRAF1MGC5242FLJ23263
Genes (7): DHPS, DOC2A, NME7, NR1D1, RAF1, RECQL, TPSG1
